Source: Rummagene, which extracts columns of genes from supplementary tables. Genes are given as human symbols even where the study used another organism, and not in the table's order.

Genes (39): ACAA2, ACACB, ACADSB, ACOT11, ACOT13, ACOX1, ACSF2, ACSL6, AGPAT3, AGPAT5, ANGPTL4, APOA5, BDH2, CPT1B, CPT1C, ELOVL5, ETNK1, FAAH, FASN, GATM, GPAT2, GPAT4, HSD17B2, INPP4B, IVD, MBOAT1, ME1, MGLL, MVK, NCOA1, NEU4, OLAH, OSBPL5, PITPNM2, PLAAT1, PLAAT5, PTGR1, SLC44A4, STARD3
Column: fonc-14-1382986.nxml-Table_1-Lipid_class

Genes (9): ACOT7, ARSK, DGAT2, DHCR7, LCLAT1, MID1, PLD6, SRD5A1, UGT8
Column: fonc-14-1382986.nxml-Table_1-Gene

Paper: PMC11440356
